Paper: PMC4227135
Source: Rummagene, which extracts columns of genes from supplementary tables. Genes are given as human symbols even where the study used another organism, and not in the table's order.

Column: 1742-4690-11-57.nxml--Gene
Caption: Table **1**  Genes differing by 2-fold or more expression between Ag and Ag + Ant treatmentFOSCCL3L1IL8EGR2NR4A2NR4A3DUSP2CSF2TNFSF9MAP3K8TNFCD69EGR1SPRY1IFNGTAGAPFOSBCCL3BTG2GADD45BCCL3L3NR4A1PDCD1EGR4ZFP36PTGS2NFKBIDFASLGFAM53CGJB2HBBSPDEY9PCCR7
Genes (32): BTG2, CCL3, CCL3L1, CCL3L3, CCR7, CD69, CSF2, CXCL8, DUSP2, EGR1, EGR2, EGR4, FAM53C, FASLG, FOS, FOSB, GADD45B, GJB2, HBB, IFNG, MAP3K8, NFKBID, NR4A1, NR4A2, NR4A3, PDCD1, PTGS2, SPRY1, TAGAP, TNF, TNFSF9, ZFP36
